Paper: PMC5062931 (part 4 of 5)
Source: Rummagene, which extracts columns of genes from supplementary tables. Genes are given as human symbols even where the study used another organism, and not in the table's order.

Column: 13148_2016_274_MOESM5_ESM.xls-Additional_file_5C-Additional_file_5C_Commonly_hypermethylated_genes_between_IGHV_mutated_and_unmutated_prognostic_groups_in_B_cell_comparison
Genes (1091): IRX6, IDO2, ABCD1, CXorf49, PPEF1, IL1R1, ADAMTS1, PDHA1, NHS, FTHL17, CLVS2, MYOD1, UBA7, CBLN1, GDA, GAGE12G, OR2T1, FAAH, GIPC2, SP8, ILDR2, CCDC182, TAFA2, COL6A6, LYPD1, RFX4, LAGE3, VEGFC, RRAGB, GPR50, SP9, VIPAS39, IL13RA1, PRDM5, ASXL1, RPS6KA3, GYG2, SYN2, PDIA5, SHANK1, NKX3-2, HAPSTR2, SIX6, IRX2, SLC6A8, ZNF81, TCEAL2, DUSP9, SPSB1, TP53TG3D, PLG, ALX1, SLC16A2, MMS22L, OSTM1, SAR1B, NOVA1, SOX17, MAST2, ATRX, FGFR2, POM121L2, FOXB1, TBC1D19, NXF3, CCDC120, CHRDL1, POU3F3, STEAP4, OPN1MW2, HMX1, TLE5, CCDC177, PABPC1L2A, GAGE12D, SNCB, OR11H2, SLC7A14, WFS1, FOXF2, HMGN5, HAS1, HOXC10, ZIC4, C8orf48, UBXN2A, PIGB, DMC1, SOX2, DACH2, ADAMTSL3, GAS1, GAGE12E, BCL11B, CRYL1, PJA1, TBCA, GAB2, ST8SIA3, TSPEAR, ZNF112, LBX1, SLC35G2, SCAF8, RPRM, ACOT7, RBM43, NKX2-2, TLR8, HCN1, IPO5, TASL, EBF3, VLDLR, NOVA2, ARID2, MT1A, ARX, BHLHE23, ZCCHC7, SHOX, KCTD15, TRPC4, RBP4, PABIR3, FZD10, NASP, PPP1R13L, C1orf94, PENK, IQSEC2, HUWE1, OPN1LW, NEUROD6, COL12A1, UNCX, FUT9, TSC22D3, HPSE2, CD79B, NUMB, INSM1, LEUTX, OTX1, GAGE12F, KLHL12, PAX8, EBF4, RERE, CRHBP, GAGE12H, PHOX2B, SLC32A1, VWA5B1, PNMA6E, GPRC5C, TBX4, FOXK2, TMPRSS11F, ALX4, HAUS7, TCF3, KLK10, PLP2, SIM1, BCORL1, PPP3CA, RCN1, MAPK1, ERCC6L, PCDH11X, NAT16, PAX1, C19orf81, SLC6A2, PRDM13, LIPG, TSPAN6, PRDM14, HOXC11, CYP26A1, PDGFRA, POU4F2, JPH2, DMRT2, PPP1R14A, DLX1, THOC2, BCOR, PAK5, SALL3, UBA1, WDR13, PRDM12, LRRC71, LRRC37A3, PRRC2C, ZSCAN18, GSX1, LHX2, PTCH1, MPC1L, NEFM, EIF2S3, ADCY8, GPR83, SYN1, SARDH, CT45A5, USP18, XIAP, AFF1, FAT4, FANCC, CYP4F22, CDH7, FRMD3, RP2, CLPSL1, MACO1, CHP1, CDK20, PRDM6, SYP, GRM5, SUSD3, ZMYM3, SLITRK3, FIBCD1, CLVS1, ACTR3C, GJA9, HMGCLL1, PABPC1L2B, RIC1, RPS6KA6, MYO3A, PLXNB3, ANKRD33, EMP3, DTNB, SPRY4, NKRF, MAGEB10, SLC18A3, IRAK1, FEZF1, CXCL1, NR4A2, OLIG2, DOK6, ZNF782, FBL, CBLC, HNF4G, ACTR3B, MUC20, VSX1, MXRA5, GAGE12J, PCDHA10, UIMC1, TAF1, LHX8, GPM6B, TBL1X, TBX1, ZFP92, FOXG1, NTNG1, PREX2, CLEC11A, NPY5R, HOXD8, HMX2, MAD1L1, CBX8, PHF2, NTRK2, SNX7, KANK3, RAB34, CERS4, FAM227A, CDKN2B, CENPM, FOXI2, HOXD11, TRPA1, FOXB2, KCNJ3, E2F6, LRRFIP1, MAMLD1, LHFPL4, FOXA1, UTP14A, IZUMO2, EPHA10, NOX4, HOXD12, INSRR, DDX25, ELFN1, MAL2, RBM24, RAI2, ARHGEF10, ARL5C, IFT74, MAGEA4, L1CAM, BGN, SMPD3, ARSD, DUSP21, NPR3, GMEB1, GLRB, FEZF2, CATSPER2, GPC4, SULT4A1, AVPR1A, PRR36, DMRTC1B, HHIP, CRHR2, NPY1R, RB1CC1, CC2D2A, DLG3, KIAA1210, ERVV-2, ADGRG5, ZNF674, SYT10, MAGEA9, ANKRD29, PTGFR, GPR101, RNF128, FAM9B, GAGE2A, LRFN5, USP51, OLFM1, ZNF560, SLC8A1, EPHA4, CHODL, TEX11, WWC3, TTC6, GPR143, BTNL2, PGAP4, COL11A1, ENOX2, CMYA5, BEX1, DNAJC6, REPS2, HEXA, ZNF677, CCDC68, CITED1, GABRA5, SP5, NOC4L, CYP4F11, TBX18, PRKX, NEUROG3, PCSK9, CHGA, OR2V2, ZIC2, LAMB1, MAML1, PRRG3, EBP, ACOT9, GREB1L, GRIA3, DIP2B, HMX3, KPNA6, RNF180, ELK1, PRAF2, OR2AG2, TBX5, SIX2, CBFA2T2, EVX2, ADCYAP1, CALCA, STAG2, SEC14L4, FOXA2, EZHIP, NEXMIF, PROP1, NBDY, ARMC3, GCM2, PTPN21, GAD1, TLX3, DNAJC8, ZRSR2, SYNGR4, EFS, SYNPR, OLIG3, IGSF1, HOXD3, NKX2-5, AJUBA, BIN1, ID4, AHNAK, RAB33A, SMIM10L2A, TCL1A, GRAMD4, GPRASP3, ZDHHC15, CCDC91, C10orf53, ADAMTS15, B3GALT9, SLC6A15, AARD, DAW1, NOM1, RPL10, ZIC3, PNMA3, NR5A2, COL5A1, EFEMP1, SOX11, NRN1, SPACA5B, WRAP73, EN1, SYT3, TET1, RAX, AQP2, SLC1A6, HS3ST2, VAV1, HMGA2, RHOXF2, GPRIN2, DMRT1, LRAT, RUNX1T1, CCDC66, SCML1, AUH, TGIF2-RAB5IF, ACADL, SLC6A5, SMIM43, CTNNA1, WNK3, OSBP2, PTPRK, HAND2, RIF1, MLLT10, BMP4, PTGDR, RTL8B, ZNF99, SLC9A6, DUSP22, ZNF266, SOX6, CFAP100, BNC1, MFAP3L, PPFIA1, GALNT13, MOCS1, AP1G1, CLIP2, UBAP2, RBM10, NUDT11, SNAP29, BHMT, CR1L, MDN1, CBX4, ABCB7, STARD8, RIPK4, B9D2, SMIM19, HOXD10, CTNNA2, KHDC1, EMX2, POLA1, DMRTA2, LRP12, SPEG, KLHL34, SPMAP2, PMEPA1, PCDH17, PTPN4, LRRC49, UTF1, GABRB2, NMNAT2, DIAPH2, TMEM233, HOXB8, AVPR2, NKX6-1, IL17RA, HSF4, CCDC160, HTRA4, ESX1, KLHL15, AGXT, ACSS3, PSG4, COL5A3, TFAP2B, DICER1, EYA4, IQCE, PRAC1, MYSM1, PHKA1, SNCA, PHF8, SCN5A, PSG1, PSG2, PDGFC, ADRB3, CFHR4, MEIS2, EPHA5, TMEM45B, RSPO2, PROX1, ZAN, ICAM5, HOXD13, DNAJC7, SLFN12L, MAGEB2, DLX2, LUZP4, GABRE, ZNF157, NKX6-2, TTC7A, GPRC5B, ZMAT1, OTOS, ARHGEF26, EPG5, TMEM176A, CACNA1F, HCFC1, IRX3, SUPT20HL1, VSTM2B, HAND1, SPMIP5, LHPP, LAMA1, DOC2B, EDA, KCNN2, MED9, PDZD4, SCAND3, DEUP1, ALX3, UNC79, FAM86B2, SHISA2, GPBP1L1, MORC4, MAGED4B, EPB41, KCNE5, BCL7A, FAM86B1, SIX1, MTCL1, GK, TAC1, USP9X, CACNG8, WNT2, THRAP3, IRX5, LAYN, ETFA, PRRX1, TENT5D, P2RY4, ADCK1, LANCL3, SMIM17, CENPVL3, CYP7B1, STARD3, ISLR2, KLHL35, ARAF, RTL5, ERAS, PNMA6A, PPP4R3C, SHROOM4, NEUROD2, MAP1LC3B2, AR, TFE3, MLF1, POU6F2, ZNF573, ZNF273, SLC10A4, BARHL1, C1QL4, HLA-DQA1, GRIPAP1, PDX1, RTL8C, ACTA1, SLC38A4, FAM237A, PLA2G6, NECAB1, ADCY1, PNCK, CTAG1B, FAM50A, GLUD2, LHX3, NID1, CLDN11, ZNF121, SAMHD1, MEIS1, DLL3, HOXA9, GPR158, TFAP2C, TMEM229A, NPY2R, SLITRK4, EN2, MAGEA1, ZFYVE28, TUSC1, C14orf39, MSX1, ARL14EP, R3HDM2, PLCXD3, FGF13, NAA10, IRX4, EDN3, GPRASP2, ADAMTS5, PRIMA1, FAM110C, PCDH19, HOXA11, FGD1, BSX, FLNA, GBX2, PUDP, SIX3, LHFPL5, POU3F2, CABIN1, CASK, SOX14, PRICKLE3, KRABD3, SHISA9, MCTP2, ALKAL1, IL1RAPL1, LVRN, RAD51, GPKOW, NYX, PSG7, PAX9, ZNF711, RNF13, BEX4, CDH3, PRPS2, HCRTR2, KITLG, NKX2-8, TBX3, ATP2B3, HSPA12A, POMC, DKK3, IFT140, PITX2, NXNL1, KDM5C, SERTAD4, SUV39H1, JCAD, DTNA, COMP, FOXC1, MKX, TULP3, PDXDC1, USP49, TAFA1, EFNB1, ETV1, CHM, TEN1, INSYN2A, GLYATL1, AKAP14, LRATD1, HSFX1, GDNF, HHEX, DMD, CDKN2A, WRN, ZNF630, PPP1R13B, PAX6, WAS, HOXA13, VAV3, GNAI1, XAGE3, EMX1, CLEC14A, EOMES, DGAT2L6, PRPS1, GPR176, HS3ST3A1, HOXC9, GRPR, DBR1, SSTR1, PHKA2, PNPLA3, WNT5A, RAB9A, RND3, ARSF, NKX2-6, RIMS1, SOX1, LPAR1, ARL17B, PAGE1, NKX2-4, VAX1, SARS1, LAMA2, TTC17, SFT2D3, ISM1, KDR, POMT2, HOXB13, HS6ST2, NKX2-1, KCNV1, LHFPL3, ONECUT3, BTNL9, OTOP3, PDPN, ADCYAP1R1, NR2F2, BARX2, ACTL6B, EML4, GCNA, DMRT3, DLX5, ZNF471, GRM3, LDLRAP1, LMX1A, NELL2, SLC17A6, HOXC4, SDR16C5, OTP, TACR3, ZNF275, BARX1, ARHGAP36, AKAIN1, SYAP1, SIM2, SPHKAP, IGFBP3, PRRG1, REV3L, SH3GL3, SEPTIN6, TXLNG, EFR3B, MSX2, FGF4, HLA-G, PHYHIPL, PCDHGB6, MSN, RERG, SH3KBP1, UACA, FNBP1, PDE7A, DOCK11, FOXD2, ARMCX4, ARHGAP6, POTEG, SGMS1, TMEM271, BRINP2, ZNF729, ONECUT1, DBX1, ZFX, ZNF845, ATOH1, FAM120C, CDX4, SOX9, TKTL1, C9orf85, PGR, PGRMC1, FAM181B, HOXC13, CNMD, MNX1, ZNF43, CDX2, SALL1, DLX4, GABRA4, TNKS, SNAP91, SPANXC, TFAP2D, GUCY2F, KDM6A, BMP2, LCN8, IL1RAPL2, ATG4C, ULBP1, GAS2L3, KDM4B, MINAR1, ACTR10, TRPC5, PABPC5, SOWAHD, PRR5L, NKX1-1, PCSK1N, OTUD6A, PTHLH, RS1, CDH20, ADRA1A, CFAP47, SPAG1, ROBO3, HTR1B, DUSP6, PRDM7, TWIST1, MTM1, ZIC5, FFAR3, HELT, SHROOM2, G6PD, HLA-DRB5, OSR2, TBX2, FRMPD3, CHRM2, METAP1D, USP29, BEND2, TRAM1L1, NPAS4, LHX5, DUOXA1, PRKCG, DNAJB5, DGKD, HMGB3, NHSL2, SYT9, GATA4, DRD2, ZDHHC5, FOXQ1, TBC1D25, ZNF578, EIF3E, PLPPR5, PORCN, MGA, MIPOL1, SEMA6A, TBX15, NUP107, TINCR, CMTM8, HOXA3, OLIG1, PPP1R1A, INTU, SFI1, TBX22, MTNR1B, SKOR1, EVX1, ARL17A, CTDSPL, VAX2, VMA21, DTX2, FZD8, DIO3, NFIX, CSTPP1, ELAVL2, FOXD4L3, GALNT6, SHLD1, KIRREL2, TDRP, KRT7, MTNR1A, ADGRG2, BARHL2, EGR3, SLC4A10, PCDHA9, GAD2, SRPK3, SUPT20HL2, ZFHX4, CSGALNACT2, SNX22, PTPRZ1, GPR149, FGF12, FAM163B, NKX2-3, FGF5, PSG5, OTX2, SMIM10L2B, FOXF1, QRFPR, LYRM4, EGFL6, PCSK1, IREB2, SKOR2, EPHA7, AFG2B, CEACAM21, DSC3, ISL1, LHX9, SCAPER, TBX20, SHISA4, ONECUT2, PLCB4, ZIC1, GPC3, GSC, TCF15, SOX3, SPAG17, ZNG1B, PPFIA3, ASTN1, ZNF420, OPRK1, KCNC2, DLX3, PAX3, NALF2, KLHL13, HIF1AN, FOXE1, FIGLA, FOXD1, CLIC6, AHCYL1, PAH, SLC7A10, RPRD1A, NR2E1, PFDN4, PAX7, SH3D19, AAK1, TCL1B, MEOX2, WDR45, PGK1, TIFAB, MAP2K5, GHR, NR0B1, ADORA2B, HOXC12, MAOA, ATAD2, SPIRE2, SMIM32, TRIM67, RPL38, LEPR, NR2F1, EPS8L1, PTCHD1, CABCOCO1, PLEKHA2, NHLH2, LONRF3, PPEF2, ZNF214, CYP2A6, DNAAF6, PITX1, GATA3, ERC1, CLCN4, ZNF776, CTAG2, SOX21, TLX1, SH2D4B, CD55, IGFBPL1, TFAP2A, DLX6, THBD, DSC2, LRRTM1, MYH14, ARHGAP4, LHX4, FNTB, UPF3B, KCNA4, PTF1A

Column: 13148_2016_274_MOESM5_ESM.xls-Additional_file_5C-Unnamed_1
Genes (1119): SLC25A48, BIN1, MYSM1, VAX2, POMC, OLIG3, GRM5, LRRC49, ZNF578, MAGED4B, GCNA, ADGRG2, GPRC5C, NKX1-1, PLG, OSBP2, LYPD1, TEX28, LHX8, AHNAK, COMP, PORCN, ATRX, GSC, LAMB1, NMNAT2, GRIPAP1, FOXI2, SLITRK4, VIPAS39, SNX22, IRX3, SIM2, VSX1, CBLN1, USP29, NXNL1, TBX3, C1orf94, NKX2-5, CYP26A1, AVPR2, KIRREL2, CLDN11, GAS2L3, PNMA6A, TBC1D19, PIGB, HOXB8, EZHIP, FOXF1, VAV1, ADRB3, HMGN5, GPR50, ISL1, ALX1, GRIA3, PAX3, G6PD, GAB2, IRX5, GABRE, ALKAL1, RIF1, POU6F2, DMD, RTL8B, XAGE3, FGF12, POLA1, GABRB2, PCSK1N, GAD1, UIMC1, NXF3, OTP, NR2F1, MAGEA1, TLX3, VLDLR, ZNF112, TBC1D25, UBXN2A, CDX4, EPHA4, ZSCAN18, DUSP22, IRX6, DMRTC1B, MLF1, PMEPA1, ADGRG5, ZNF560, HS3ST2, LCN8, MMS22L, SKOR1, TMEM45B, ZIC4, SRPK3, ZNF729, PGR, GREB1L, TMPRSS11F, SHISA2, TLR8, NKX2-8, SOX3, PROP1, SLC10A4, CYP4F11, CFHR4, PDGFRA, KPNA6, MYO3A, HOXD11, KLHL13, MAD1L1, ZFP92, TFE3, MAGEA4, LHX5, IFT74, BCL7A, LMX1A, R3HDM2, MUC20, SHANK1, GAGE2A, CDK20, GPRIN2, GPRASP3, ARL17B, ZNF782, SLC7A14, CLEC11A, PDX1, ZNF420, CYP2A6, SLC6A2, DUSP6, OPN1MW, PSG4, GAGE12H, ABCB7, AKAP14, DOC2B, GDNF, AFF1, HOXC13, CCNQ, KDM5C, SLC9A6, FANCC, FOXD4L3, PDPN, MAPK1, C8orf48, PRDM12, COL5A3, RNF13, HLA-G, RNF180, COL12A1, NELL2, CNMD, SIX6, FOXQ1, NYX, SHROOM2, OR2V2, WNT2, SLC32A1, PTF1A, ETFA, SLC38A4, NHSL2, DKK3, HOXC10, FTHL17, CACNA1F, TRPA1, RCN1, EYA4, FAM90A14, SCML1, LVRN, GPBP1L1, PSG5, MDGA2, NKX2-6, RPRD1A, NOVA2, GAD2, SPIRE2, ZCCHC7, TMEM176A, PSG2, FUT9, GPR176, STEAP4, BCOR, GAGE12J, HAS1, FAM181B, CLIC6, WWC3, GPR143, ARSD, ROBO3, GUCY2F, CLPSL1, NUP107, CABIN1, ZNF711, EN2, GRPR, ZNF81, FLNA, MIPOL1, AAK1, HS6ST2, HMX3, CCDC68, BEX4, LAMA2, DAW1, KANK3, GAS1, DTNA, GSX1, CDH20, KCNJ3, TSPAN6, HTRA4, MICOS10-NBL1, SGMS1, ACSS3, FGF5, HPSE2, SOX6, CXorf49, FAM86B2, TCEAL6, CERS4, SALL3, ARHGEF26, WRN, SULT4A1, ZNF275, DACH2, TCL1A, EPG5, IL1RAPL2, THBD, BGN, HOXA13, AFG2B, HMGCLL1, TBX1, REV3L, ASTN1, SPEG, CTNNA2, ATP2B3, TAFA2, ZMAT1, COL11A1, FOXC1, ACOT7, SRCIN1, CFAP100, PCSK9, NPY5R, PHF2, HOXC12, HS3ST3A1, CLIP2, GPC3, ARHGAP4, GIPC2, PAX1, ZIC3, EBP, TFAP2A, OLIG1, ADCK1, PRPS1, HOXC9, RERE, RND3, SFI1, HSFX1, PRRX1, BARHL2, ZNF99, ZIC5, WDR45, POU3F3, SUSD3, MNX1, CCDC120, DIAPH2, CMTM8, PRRG3, TBX22, IRAK1, TBC1D3G, ZNF677, CASK, GALNT13, ABCD1, INSRR, TUSC1, IFT140, ARSF, LPAR1, LIPG, LAYN, ONECUT1, GAGE12G, HOXB13, PDE10A, HMX2, IDO2, PITX2, ERVV-2, SYN1, SP9, PAK5, HLA-DRB5, PTPRZ1, INTU, DOCK11, PTCH1, GCM2, IZUMO2, NUMB, RAB9A, FOXB1, L1CAM, ICAM5, PCDH17, GAGE2E, VMA21, HSF4, FRMPD3, MOCS1, TSPEAR, CLCN4, EOMES, GRM3, HTR1B, TMEM233, NHS, ATG4C, DSC3, WRAP73, TWIST1, ST8SIA3, RRAGB, TBX20, PPP4R3C, DLX3, GAGE12F, CD79B, BEX1, MEIS2, ADCYAP1, PRRG1, DLX4, NEUROG3, SHOX, EBF3, SPAG17, NPY2R, CSGALNACT2, C9orf85, NPY1R, ADAMTSL3, LRATD1, SMPD3, TCEAL2, ERC1, PPP1R13L, LEPR, CT45A5, HOXA11, RIC1, ADORA2B, PENK, CSTPP1, LUZP4, AGXT, DGAT2L6, MAP2K5, PPP1R1A, PRKX, VAX1, TBX15, BSX, PPEF2, CCDC91, FRMD3, WFS1, PHYHIPL, BMP4, FOXD2, ZNF630, LHX2, DMRTC1, CCDC177, NOVA1, CEACAM21, PABPC5, UBA1, INSM1, CALCA, SNX7, DLL3, ZIC1, GAGE13, PCDH11X, TSPAN7, SOX1, EIF2S3, TBX4, KCNN2, DBR1, EFR3B, CHP1, TEN1, GABRA5, GHR, TBL1X, SHISA9, TLX1, NR4A2, ARHGAP36, MORC4, TTC7A, CCDC66, UTP14A, PHKA1, TCL1B, STARD3, CTAG2, KLHL15, NUDT11, EFEMP1, EVX1, PRPS2, CABCOCO1, SIX3, OR2AG2, ADCY8, POMT2, HELT, CHGA, COL6A6, ADCYAP1R1, USP49, SERTAD4, PCDHA9, EDA, PAX9, NTRK2, PNCK, MSX2, OPN1MW2, SP8, SUV39H1, FAM110C, RPS6KA6, FAM50A, DNAJB5, SP5, SEC14L4, SYNGR4, DNAAF6, PTGFR, ACTR3B, TRAM1L1, KHDC1, CMYA5, FGFR2, SHROOM4, NKX2-4, SPMAP2, OTUD6A, FOXF2, DUOXA1, LRP12, SPON1, MAMLD1, LYRM4, ATAD2, IQSEC2, IPO5, SMIM19, MED9, SRGAP2, LHX1, BARX1, GYG2, TBCA, DNAJC8, RIPK4, ETV1, EVX2, MRM1, SMIM43, SIX1, ELK1, FIBCD1, SLC8A1, TFAP2D, MYOD1, NR2E1, DLX6, PNPLA3, PTHLH, PCDHA10, IL17RA, REPS2, HAUS7, ONECUT2, SPAG1, PCSK1, VEGFC, EMX2, TMEM229A, RPS6KA3, SLC16A2, TRIM67, RPRM, SEPTIN6, RUNX1T1, PRDM7, ZNF845, PPFIA1, DMRT1, DMRT3, GPR158, MXRA5, THOC2, USP51, TAC1, SYT10, PPP1R14A, CC2D2A, ZMYM3, LHFPL4, PCDHGB6, NTNG1, HMGA2, METAP1D, SAR1B, HOXD13, RTL5, NKX6-2, H2AB2, UNCX, ACTR3C, PLXNB3, ZNF121, SLC17A6, KCNE5, PRRC2C, TTC17, SYNPR, MLLT10, TBC1D3C, CENPM, SOWAHD, RBM10, CFAP47, ARMCX4, PDGFC, FAM156A, DTNB, LRRFIP1, ZRSR2, EPHA10, CHRDL1, OLIG2, CT45A1, ERCC6L, PJA1, MTNR1B, XIAP, FBL, CTAG1B, SH3D19, TCF15, B9D2, CLVS1, FAAH, OTOS, PROX1, RAD51, MAML1, ADAMTS15, PNLIPRP2, SCN5A, ZNF266, CBX8, NEXMIF, PRIMA1, DLX1, CR1L, PLCB4, BTNL2, ACTR10, TXLNG, DUSP21, HSPA12A, PPP1R13B, SNCA, OSR2, PRDM13, CDKN2A, GLUD2, LHX3, CBLC, HAND2, SLC6A8, FOXD4L6, FAM90A8, FAM9B, MAGEB10, PGAP4, SPANXC, TFAP2B, KRABD3, GJA9, ATOH1, JCAD, DLX2, TGIF2-RAB5IF, GABRQ, HCFC1, SH2D4B, OR11H2, MAL2, CD55, OPRK1, NRN1, CATSPER2, HOXD8, PUDP, SOX17, HOXC11, NR5A2, GAGE2C, RNF128, FAM163B, LANCL3, P2RY4, ZFYVE28, GAGE2D, IGFBPL1, NKRF, OLFM1, NID1, ZDHHC15, TNKS, FEZF1, LAGE3, SPMIP5, FEZF2, HMX1, CRHBP, SMIM17, HMGB3, GABRA4, NKX2-3, DNAJC7, PTPN4, ID4, TENT5D, NALF2, DIO3, CDKN2B, BHMT, ACTA1, NKX2-1, MTM1, SLC6A15, RP2, SLC18A3, SNCB, CYP7B1, RBM24, SYAP1, EPHA7, PLEKHA2, MAGEB2, ZNG1B, PTCHD1, ZIC2, PTGDR, CLVS2, SCAPER, QRFPR, KCNV1, UPF3B, TSC22D3, HOXC4, MEIS1, POTEM, ARID2, DTX2, PDZD4, LAMA1, NEUROD2, PFDN4, ARL5C, FAM120C, TAFA1, GRAMD4, HAND1, IKBKG, FNTB, SOX14, ELAVL2, C10orf53, TKTL1, H2AB1, PTPN21, GPC4, CCDC160, MT1A, SLC35G2, PDXDC1, MGA, SLC4A10, PHOX2B, HLA-DQA1, RPL38, FZD10, MDN1, IL1R1, BMP2, LDLRAP1, LOC102724197, NOX4, GNAI1, RTL8C, GK, IGFBP3, TDRP, UNC79, TFAP2C, SH3KBP1, RB1CC1, GAGE12I, UACA, KCNA4, E2F6, C19orf81, PCDH19, RS1, NPAS4, PRDM6, TINCR, TULP3, GPRC5B, C14orf39, BHLHE23, PTPRK, MAST2, KITLG, VWA5B1, LRRTM1, MINAR1, BEND2, KIAA1210, EIF3E, ANKRD33, TTC6, CENPVL3, ZNF214, RIMS1, SLITRK3, CRHR2, AVPR1A, PRKCG, NKX3-2, PPFIA3, ARHGAP6, CTNNA1, THRAP3, IREB2, EFNB1, GPR101, DMRT2, SSTR1, PDIA5, PABIR3, NOM1, NFIX, SHISA4, LHPP, SLFN12L, PRICKLE3, USP18, HCN1, CTDSPL, HIF1AN, CHM, MEOX2, HOXD3, NAA10, IGSF1, RSPO2, EN1, AQP2, SAMHD1, COL5A1, EMP3, NPR3, ZAN, DEUP1, JPH2, OTX1, MKX, ELFN1, EPS8L1, TCF3, BRINP2, PABPC1L2B, PGK1, ULBP1, LEUTX, RFX4, AP1G1, BNC1, CACNG8, KLK10, TIFAB, OSTM1, DMC1, KDM6A, CHODL, ESX1, SPHKAP, DGKK, GPKOW, DUSP9, ALX4, HCRTR2, CITED1, GAGE12D, DICER1, LRRC37A3, UBAP2, MCTP2, ZNF273, ADRA1A, HUWE1, GLYATL1, MSX1, WNK3, SOX2, GPM6B, PAH, GPR83, EDN3, FOXB2, HOXD10, HOXD12, LRRC71, ACTL6B, DRD2, SYT9, CT45A2, ACOT9, SNAP91, BCL11B, SPSB1, ERAS, SIM1, OR2T1, SPACA5B, FAM90A10, TASL, STARD8, CYP4F22, POU4F2, NOC4L, PSG1, SYT3, TEX11, UTF1, ARHGEF10, IL1RAPL1, KDR, OTX2, DHFR, HHEX, FZD8, FGD1, KCNC2, OPN1LW, ADAMTS5, VSTM2B, C1QL4, LONRF3, CRYL1, CBX4, MSN, RPL10, KDM4B, FOXD1, TBX2, HOXA3, NR2F2, RAI2, FNBP1, DMRTA2, SYN2, EML4, RBM43, EPHA5, BCORL1, DSC2, FIGLA, LRAT, CDH3, ZNF709, CLEC14A, HNF4G, SHLD1, ILDR2, DIP2B, PRDM5, RERG, ZNF157, FGF4, SCAND3, SOX11, PPP3CA, MAOA, NECAB1, FOXG1, SKOR2, AHCYL1, HHIP, ARAF, FOXE1, EFS, SUPT20HL2, PRR5L, PRAF2, CXCL1, PABPC1L2A, ARMC3, SPRY4, POU3F2, PRAC1, PHF8, ZFX, PLPPR5, SOX21, FAM90A9, SALL1, TACR3, MTNR1A, PHKA2, HEXA, SDR16C5, WNT5A, AJUBA, ACADL, DGKD, LHFPL3, ASXL1, FAM227A, MTCL1, AR, EBF4, FCGBP, BARX2, MYH14, ENOX2, KCTD15, INSYN2A, OTOP3, NR0B1, IRX4, DLG3, DDX25, LHFPL5, GPR149, MAGEA9B, IQCE, EGR3, ISLR2, SLC1A6, ZNF573, PDE7A, AKAIN1, ZFHX4, STAG2, IL13RA1, SOX9, ADCY1, ZNF776, BARHL1, SIX2, MACO1, BTNL9, TLE5, GATA4, ZNF43, PLA2G6, VAV3, FFAR3, KLHL12, DBX1, AUH, TP53TG3D, ARX, WAS, GALNT6, GLRB, PDHA1, UBA7, SARDH, SLC6A5, DOK6, IRX2, ISM1, ANKRD29, ONECUT3, ARL17A, FOXA2, ARL14EP, NEFM, ZDHHC5, KRT7, TAF1, FOXA1, ZNF674, FAM86B1, SCAF8, PREX2, MFAP3L, FGF13, PAX6, TRPC4, EGFL6, LBX1, NKX6-1, ADAMTS1, FOXK2, ZNF471, LHX9, PSG7, TRPC5, DNAJC6, GAGE12E, NKX2-2, ALX3, KLHL34, GMEB1, GATA3, NAT16, CHRM2, SLC7A10, PPEF1, RAX, SNAP29, AARD, SEMA6A, LHX4, PLP2, PRDM14, TBX5, WDR13, CDX2, TET1, USP9X, KLHL35, CBFA2T2, PITX1, TBX18, MPC1L, SFT2D3, DLX5, NEUROD6, PAGE1, RBP4, POM121L2, CDH7, PAX8, FAT4, HOXA9, NPBWR1, LRFN5, SUPT20HL1, RHOXF2, GDA, PLCXD3, SH3GL3, PNMA3, SYP, PGRMC1, GPRASP2, RAB33A, EPB41, NHLH2, EMX1, NASP, GBX2, PAX7, RAB34

Column: 13148_2016_274_MOESM7_ESM.xls-Additional_file_7A-Unnamed_3
Genes (483): CBX4, RIC3, ZNF721, ARID1B, TMEM86B, LRRC3B, SKIL, MMS22L, KDM4C, FIG4, OTX2, CDH15, SLITRK3, ISL2, PSD3, CEBPA, C1QTNF9, RALBP1, JARID2, CHRNA9, NOA1, LSAMP, DYDC1, RBMY1J, CAV1, ABHD2, SMIM21, HOXB13, RAI14, TP53TG3, SLC39A11, CHSY1, PCTP, ESRRB, OR5K4, FZD4, ZPR1, FAIM2, PTN, COL25A1, LRATD1, LMX1B, TMEM132C, TMEM260, PARP8, RAB2A, DKK2, NRG1, RIPK2, TTC27, IL17B, RC3H1, TRAM2, XKR6, HOXA13, RASGEF1B, ZMAT4, PELI2, EZHIP, GRIN2A, FOXL2, TESC, LRRFIP1, POU3F4, WNT11, TCIM, HES4, ADAM18, KRTAP5-6, KCNMB2, GALNT16, HPGD, FGD5, DUSP5, BOLA2, RUNX3, GTF2F1, PRKAB1, SULT1A4, ZFHX3, STARD13, GNB5, HIVEP1, TTLL7, MAL2, CCDC85C, CCDC54, MYO1B, CCDC85A, MGAT5B, ENPP1, SCN8A, CDX2, PTPRU, POFUT2, NBPF1, FAR2, OR5P2, PPM1K, ATXN2L, ARPC5, EBF2, RCAN3, MALT1, TOR1AIP1, SMIM2, TSPYL2, SLC12A2, SLCO2A1, TET3, TMEM200C, BID, KCNU1, RAI1, FFAR2, PAQR5, TANK, PITX2, HS2ST1, GCLC, CROT, TEX36, SCD5, ADAM20, KIAA1328, CDC42EP3, CENPC, TNK2, SHISA9, RPLP1, PTP4A2, CAND2, IER5, CCDC181, GPR68, LEMD1, LY6E, ONECUT3, ZSCAN5A, HAND1, NTSR1, ZNF730, TMEM212, COMMD9, DIO3, IRX5, ARHGAP22, NFIL3, APOB, SERP2, BMI1, ITGAE, ITGA3, BARX1, BCL7A, SYT9, ZNF98, HOXC12, MUC20, GDNF, SRP14, AKNA, ING2, PTPN2, HOXA7, UBE2J2, HDAC7, CLMN, IZUMO3, PPP1R21, TULP4, FAF1, MYADM, FAM163A, SLX1B, CYP7B1, TMC5, SCMH1, CRISPLD2, MAS1, HRCT1, PFKP, HOXC4, ADRA2C, SLITRK5, TMEM65, RUNX1, PRKD1, VRK1, PDGFA, FBXW4, DYTN, TTC9, GALC, ZNF737, COLEC12, NOTCH2, ZCCHC14, FGFRL1, MYEOV, OXR1, MYC, NFAM1, LONRF1, KLF11, C22orf42, SKOR1, ADGRF4, NDNF, EN2, DISP1, SLC35F5, TSPY2, GOLGA8Q, DUSP2, ZNF44, PKP4, SLC35C1, EFHD2, CROCC, MID1IP1, EPHA5, MYO5C, BHLHE23, INSIG1, APBB1IP, ODAD2, NDUFV3, CADM1, FBXO34, GALNT1, GPHN, PLCG2, SP3, EBF1, FRG2C, PGRMC2, SOX14, DDX53, KCND3, BPY2C, FRG1, HOXC6, PAXIP1, SHC3, TNFRSF14, MIS18A, PTPRE, CPEB2, NRP1, SH3RF3, AFDN, SNX19, SIX1, MGAT4C, NAALADL2, CA4, SMARCAD1, NYAP2, CLNK, SV2C, TPBGL, PTGS2, CLIC6, GPR176, NKD2, NETO1, TMEM233, ZNF626, DPH6, ETNK1, SERPINB9, PSMG3, RIMBP2, LYPLAL1, TMEM72, TBK1, LMO4, NRXN1, ZNF706, AMMECR1L, ERCC4, ACTRT3, OR5K3, ARRDC4, PSMD7, ZNF25, TK2, MMP17, BMF, NR4A3, PKMYT1, ANKRD34C, FOXF1, GATA6, DSEL, MYOM2, SYNE3, PRY, LRIG2, P4HA3, STON2, SIX2, ACAN, PRICKLE2, TTBK2, NDRG4, RGPD4, EVX1, MRPS22, PRRX1, MREG, FOXD1, PHETA1, METRNL, CNTN4, SYT7, RNASE3, GCNT4, PHOX2B, MYCN, SHISA2, TNRC18, HOOK2, SMAD5, SEZ6L, DLX2, PLAC1, ZNF665, ZNF667, BMP7, FAM20A, DNAJC3, ZNF674, NBPF6, RUBCN, GRM7, TIPE3, IRAG2, LECT2, HOXB7, KLHDC7B, AHI1, GOLGA7B, NOX4, TOB2, CFAP69, ENOX1, TFAP2A, GMDS, EQTN, NPY4R, PELI1, RABGAP1L, ODC1, SOD1, TAOK1, GDF7, IL12B, GLI2, ELL2, CCDC60, MCTP2, RBAK-RBAKDN, ZFAT, LHX8, LINGO1, ZBTB18, GALNT13, RSBN1L, CBFA2T3, ZNF511, FRMD6, CFAP418, MYH9, LPP, PDE7A, SLC44A3, TLE1, ST3GAL1, PLCL1, CWC27, EOMES, PRY2, NPIPB11, PDE10A, REL, KCTD6, MMP2, SLC25A48, ELAVL2, ZNF536, ADAM21, NUP50, AP5B1, C1orf21, NTM, ANKRD11, PARVA, OR5H6, FOXP1, SIX3, OSR2, REV3L, SLC20A1, PJA2, NPHP1, NPIPB12, PUS7L, EXD2, MAFB, SLC4A3, IFITM3, BMPR1B, ANKDD1B, NOMO3, GAS1, SLAMF9, ACYP2, ZNF503, SH3D19, FOXD3, CYP19A1, LARP6, CSGALNACT1, HEY1, NKD1, FAM110B, DLK1, LRRC32, SMAD3, GCFC2, FOXD4, GATA5, OSTM1, SPANXB1, RABIF, ITGB1, GPR50, IVNS1ABP, C18orf21, EPCAM, ZBTB20, TMEM178B, ATOH7, MAP2K6, SOX21, GNPNAT1, SSBP3, HCCS, OR5P3, AIFM3, DAB1, OR5H2, RHOJ, IL1RAPL1, ASXL3, TAS2R1, SLC6A9, SPRED2, TVP23B, MSRB3, NRIP1, MLIP, N4BP1, TMEM192, GATA3, RDH14, ZNF217, KCNK10, GREM1, SLC25A6, SEMA5A, ZNF584, SP5, BRINP3, SAMD5, SAXO6, DMAC1, CBLL2, FOSL2, CXXC5, FOXA2

Column: 13148_2016_274_MOESM7_ESM.xls-Additional_file_7A-Unnamed_4
Genes (493): ZNF44, NTM, OR5K3, ZNF536, ANKDD1B, GNB5, IL1RAPL1, SERP2, TNK2, HOOK2, PDE7A, SLC35C1, MIS18A, TMEM212, TLE1, NRXN1, ETNK1, IER5, SH3RF3, NRG1, TTLL7, GCLC, SLC20A1, MYEOV, MYOM2, SEMA5A, TIPE3, NBPF6, TMEM132C, CSGALNACT1, HES4, ZBTB20, HOXC6, CHSY1, MAS1, CCDC181, LRRFIP1, RUNX3, CROT, FGFRL1, MUC20, CA4, ZNF667, LY6E, ADRA2C, BMI1, PLAC1, NDUFV3, NETO1, HOXA13, MMS22L, RGPD4, GNPNAT1, ZNF511, TMEM192, EPCAM, CCDC85C, GREM1, MAP2K6, LECT2, ZNF665, DISP1, ADAM21, PDGFA, LMX1B, ZNF217, C1orf21, ARPC5, SLAMF9, OSTM1, NOX4, PHETA1, EBF2, HAND1, FFAR2, KCTD6, MUC8, MAL2, RIMBP2, SLX1B, ARID1B, ZBTB18, SLITRK5, TK2, SLITRK3, RUNX1, DLK1, NBPF1, CDH15, SLC35F5, PLCL1, MYO5C, SOX14, SLC12A2, ZNF98, KLHDC7B, MYADM, NPHP1, SCN8A, ACAN, ZSCAN5A, CHRNA9, NRIP1, MMP17, SCMH1, BARX1, KIAA1328, DYDC1, RC3H1, EN2, DDX53, RHOJ, BID, GDF7, NPIPB11, CDX2, CLIC6, AMMECR1L, ANXA8L1, OXR1, FRG2C, RIC3, PJA2, ZNF737, UBE2J2, FRG1, FOXD3, LONRF1, IL17B, TTBK2, DMAC1, ZNF706, CLMN, CFAP69, CCDC54, TNRC18, PUS7L, ADAM20, PTGS2, SIX2, TPBGL, SLC25A6, ADAM18, CNTN4, TMEM200C, ARRDC4, OSR2, TMEM178B, ZNF721, ODC1, ZCCHC14, IFITM3, SMIM21, IL12B, SMIM2, C18orf21, SP5, JARID2, MGAT5B, SMAD3, FAF1, FOXA2, CCDC85A, CADM1, HIVEP1, ATXN2L, COLEC12, MSRB3, TESC, ZFAT, OR5H6, TP53TG3, POFUT2, SP3, NKD1, PARVA, TET3, TCIM, HCCS, POU3F4, GAS1, HEY1, SLC6A9, HOXC4, HPGD, GOLGA8Q, MYH9, MALT1, TSPY2, SLC44A3, ZNF626, ANKRD34C, ZPR1, NOMO3, MID1IP1, RUBCN, CDC42EP3, CYP7B1, CWC27, SV2C, EBF1, NDRG4, PTPN2, ZNF674, HOXB13, AIFM3, IRX5, RBAK-RBAKDN, CLNK, RCAN3, ZFHX3, C1QTNF9, EVX1, SLC25A48, METRNL, INSIG1, FAIM2, FOXP1, NRP1, BPY2C, CENPC, NOA1, RBMY1J, NDNF, DSEL, TBK1, GALC, LRATD1, BOLA2, RIPK2, NTSR1, FOXL2, TMEM72, ACTRT3, MLIP, ELAVL2, NAALADL2, C22orf42, FAM163A, MYO1B, GATA5, PDE10A, PFKP, DMRTC1, BHLHE23, PTP4A2, OR5P3, CBFA2T3, XKR6, CAV1, GCFC2, ONECUT3, LINGO1, SKIL, RHEX, FZD4, LRRC32, FOSL2, SYT7, HOXB7, RABGAP1L, EQTN, STON2, PRY2, ZNF730, TULP4, ABHD2, PKMYT1, TVP23B, TSPYL2, ENPP1, SERPINB9, ING2, CBX4, SH3D19, MAP1LC3B2, VRK1, FAM20A, PLCG2, SLC39A11, GALNT1, GJA5, COL25A1, TAS2R1, GDNF, PITX2, FGD5, HOXC12, GPHN, MGAT4C, MYC, TFAP2A, MCTP2, FOXD1, MAFB, KRTAP5-6, USP27X, N4BP1, RNASE3, ZNF503, IZUMO3, RSBN1L, SHISA9, DNAJC3, DPH6, LEMD1, TRAM2, GCNT4, SMAD5, TMEM65, ZNF25, AP5B1, GLI2, ADGRF4, WNT11, STARD13, P4HA3, PELI1, ZMAT4, FIG4, LPP, ST3GAL1, RAB2A, MRPS22, NR4A3, AFDN, HOXA7, PAXIP1, RALBP1, LYPLAL1, FBXO34, CRISPLD2, KCNMB2, DUSP5, CCDC60, KDM4C, SPANXB1, ARHGAP22, TOR1AIP1, PGRMC2, LHX8, ESRRB, SLCO2A1, TOB2, EOMES, CROCC, SSBP3, PRKAB1, DYTN, DIO3, SYNE3, TAOK1, GPR176, DKK2, CXXC5, ATOH7, GRM7, PTPRU, CFAP418, FRMD6, PTPRE, IRAG2, MYCN, ITGA3, COMMD9, ENOX1, TMEM260, TMEM86B, GOLGA7B, FBXW4, SPRED2, GALNT16, PPM1K, GMDS, TANK, OTX2, GATA3, PSMD7, PSD3, RAI1, SAXO6, PELI2, SCD5, GGTLC3, PTN, REV3L, PRRX1, EXD2, DUSP2, GRIN2A, KCNK10, PHOX2B, CPEB2, AKNA, HDAC7, OR5P2, RAI14, ITGAE, LARP6, CYP19A1, HS2ST1, SNX19, PPP1R21, OR5H2, SKOR1, MREG, KCND3, ITGB1, REL, BMPR1B, NOTCH2, ACYP2, SHISA2, NFAM1, BMF, DLX2, BCL7A, LSAMP, DAB1, ELL2, GTF2F1, PARP8, APOB, FAM110B, OR4F29, ANKRD11, GATA6, CBLL2, SULT1A4, EZHIP, ERCC4, OR5K4, LRRC3B, ZNF584, AHI1, IVNS1ABP, EPHA5, LRIG2, CEBPA, SRP14, TEX36, NKD2, PRICKLE2, TTC27, PCTP, SEZ6L, CAND2, FOXF1, NUP50, SYT9, HRCT1, RPLP1, NYAP2, KCNU1, RABIF, NFIL3, SHC3, PKP4, PSMG3, ASXL3, SIX3, TTC9, LMO4, SOX21, ISL2, RDH14, FAR2, GPR68, TMC5, OR4F16, NPY4R, ODAD2, SOD1, GPR50, BRINP3, SLC4A3, TMEM233, PRY, PRKD1, FOXD4, KLF11, SIX1, SAMD5, SMARCAD1, APBB1IP, GALNT13, TNFRSF14, SPATA31A5, BMP7, MMP2, PAQR5, RASGEF1B, EFHD2

Column: 13148_2016_274_MOESM7_ESM.xls-Additional_file_7D-Unnamed_3
Genes (706): ARIH1, ERRFI1, NOM1, PDE9A, GRAPL, SMAD5, INF2, TP53TG3C, MPPED1, NUDT11, CHRM3, ARHGAP26, CFAP126, PITPNM2, CD37, BICRA, VPS18, G6PC1, RFX8, ARID1B, RARB, CA4, NOX4, BASP1, TNFRSF14, OTX2, MUC20, CRYZ, CDX2, PHOX2B, HNRNPD, SLC20A1, PPP1R12A, PSD3, PDGFA, RAI14, COL25A1, SP3, FEV, FRG2C, MIPOL1, MCTP2, SIX3, INO80C, TBK1, ESRRB, SLC25A39, PCTP, QSOX2, ADAMTS12, CYP7B1, BARX1, SLCO2A1, CCDC85A, IRX2, OSR2, MGA, ERC1, SOX8, NPIPB11, SMIM7, GTF2IRD1, ST3GAL1, SPAG16, SLC30A6, TET3, FIG4, TAS2R1, ERCC4, CWC27, PTCD2, PKIA, SLC12A2, SEMA5A, MAP3K2, C19orf84, MSX1, PLCG2, DNMT3A, LZTS1, CBFA2T3, PTPRD, GIMAP8, RGS6, ANXA6, ZBTB21, PAWR, MED26, HPGD, DEFB1, FOXP1, PRSS12, EMC10, INSIG1, TTC9, TENT4A, ACYP2, AMMECR1L, ZFP64, FAF1, PLCL1, HOXB13, PIK3CA, SMIM19, ATP5IF1, YTHDF3, PLAC1, GATA3, LMNB1, LAMA3, NPY4R, SRL, RDH14, TESC, IRAG2, ZNF772, MYOM2, HSPA4, CROT, PTPRU, TRIM8, CYRIB, NKD2, BMPR1B, RAB30, ACTR3, IL12B, SLC39A10, REM1, RRS1, RIMKLB, QKI, CBX4, TCIM, CFAP54, UQCRFS1, NOAZFP, CPEB2, CDH18, SLC35F5, ITPR1, HOXA13, TTC27, SSBP3, POU3F1, SLC12A1, GTF2F1, PWWP2B, ZNF91, CD200, SIX2, SAXO6, TMEM200C, ELAVL2, GDNF, SOCS3, CYB561, NBPF6, AIFM3, JRKL, SALL3, DUSP2, GOT2, PRDM10, ZNF573, C16orf95, SLC12A4, NYAP2, ARHGAP28, LARP6, DYNC1LI2, KCND3, VPS26C, YWHAQ, AP1G1, POTEC, NDNF, PKP4, IKZF2, COQ7, PBX3, GPALPP1, ELFN1, ITPRIP, ACOX3, PELI1, VRK1, FGD5, LRATD1, TK2, CLDN8, MEIS1, DUSP26, BCR, CDH15, UMPS, NPC2, EPB41L1, ACTL8, TRIM72, PRTFDC1, CCDC54, IFITM3, ARID2, LRRC8D, SSH1, THRB, CRYM, ADRA2C, LYPLAL1, WNT11, GALNT9, ARFGEF1, GRM7, RUMY1, CACNA1E, FAM193B, SUCLG2, PRKD1, ARHGAP29, CTH, STXBP4, CHSY1, CDH22, CADM1, BMF, SMIM21, HOXC4, GATA6, SLX1B, SCN8A, RAB2A, GCLC, MYO5C, PATJ, TMEM250, GPHN, RAP1A, IGSF21, HRH4, JUN, P2RY1, SLC16A9, HS3ST3B1, SLFN12, PTN, STARD13, SLC45A4, KLHL7, TNFRSF13B, RNFT1, ACTRT3, SCMH1, PPP1R13B, FOXD4L3, SLC2A1, ZNF44, KLF11, TOMM20, GLG1, MID1IP1, BLK, TMEM108, CASP3, CLIC6, ZBTB20, RC3H1, ONECUT3, FAM163A, SOX14, DYTN, MGAT4C, CSGALNACT1, LEMD1, RIPK2, MAFB, ITGAE, SLITRK5, ERBIN, NDRG4, EXD2, EPAS1, TEX36, RNF11, DLL1, LYN, OXR1, SEPTIN9, PTPRE, TMEM212, PRKD3, TMEM252, C17orf75, ARHGAP22, TNFRSF13C, OR14I1, TGIF1, ATP2B1, METRN, ZNF30, ANO3, RHOJ, LY6E, TVP23B, PSMD7, PRICKLE2, ANKRD66, CCNG2, CCDC85C, MYO1B, KLK1, SF1, TIPE3, EQTN, IQCH, SCIMP, ZMAT4, CAND2, HLCS, MRPS30, TFAP2A, FOXF1, SERPINB9, TUT4, KAT6B, MICAL3, SMAD3, ATP10A, FOSL2, CLMN, INPP4B, SCAF4, KCNU1, MEF2D, FGF22, GBE1, ZFAND5, DUSP5, BDP1, HAND1, PXDN, ID3, ZNF730, ZNF816, ING2, NUDT8, HNRNPU, FOXD4, C18orf21, SCD5, SULT1A4, DIO3, NBPF1, LHX8, CTXN2, NETO1, DMAC1, RUNX3, ALOX15B, MAP2K5, TPST1, LRRC32, MALT1, IER5, WWOX, EZHIP, GAS6, DDX53, TTLL10, METRNL, ANKRD11, JAKMIP1, C10orf90, MRPS23, GREB1L, RGS8, PFKP, PDE10A, ZNF503, ITGB1, BHLHE23, SP6, SLC47A1, FAIM2, ECI2, PLEKHM2, ATP6V1C2, DSEL, ANKRD34C, CIMIP5, GNB5, SHISA9, RASAL2, FAR2, WWC2, NFAM1, C21orf91, MYEOV, SLC49A4, SLITRK3, C7orf25, NRIP1, ITGBL1, POU3F4, HEY1, ZNF584, OSBP, RIPOR2, TULP4, FAM110B, EHD2, EOMES, SLC35C1, MIS18A, ZIM2, SV2C, CTCF, FOXD3, SLC44A3, TMEM178B, LEPROTL1, ADAMTS17, GLI2, VIRMA, GULP1, TRMT44, RSBN1L, FOXA2, PPP2R1B, SRP14, SPDYA, LEP, SLC39A11, SEPTIN7, CLEC2A, IRX5, CCT8L2, NFIL3, ZNF506, ADAM21, ISL2, LSAMP, PLB1, ODC1, CNTN4, GPR19, FGF14, PUS1, ZNF804B, GABPB1, AKNA, XKR6, LEKR1, GCNT4, C2CD4C, LMCD1, ZNF98, SYNE3, MAL2, RUBCN, SPOCK2, GALNT16, CYP4Z1, NRP1, ADAMTS6, USP46, BMP7, UTS2R, CEP170B, NAALADL2, PTGS2, RUNX1, OR5P2, KCNMB2, PCDH10, CCNF, VN1R4, NEK2, NUAK1, HYCC1, AHI1, GDF7, SP9, HOOK2, URM1, LPP, FRS2, GPR176, ATF3, MYC, DLX2, FLCN, CFAP46, MAS1L, PAXIP1, MREG, CBLL2, PITX2, ZNF511, LRIG2, CLEC12A, RGPD4, SPRED2, CTDP1, GOLGA7B, CLNK, TMEM260, APBB1IP, ODAD2, LONRF1, TPBGL, LIPT2, CYP19A1, ZNF706, MYL12B, CXXC5, DSC3, C15orf61, PSMG3, FZD4, EPHA5, PRAMEF15, IKZF3, LGALS14, TEK, ALPG, BMI1, ANKRD18B, FAM131B, AFTPH, TMEM202, CENPC, BOD1L2, APP, OSBPL8, EBLN1, FOXL2, ZBTB18, TNRC18, PLEKHM3, FOXD1, LAIR1, NUP50, ANKEF1, SEZ6L, REL, RAI1, AUH, GDA, IRF2, TRAM2, PRKACB, RCAN3, APOB, NLRP5, EVX1, ACAN, ZSCAN5A, FRMD8, RPL34, SMC2, KDM2B, TEAD2, BANP, UBE2J2, CAV1, RSL1D1, NKX3-2, OSTM1, FCHO2, SBK1, BDH1, SOD1, P2RX2, JARID2, BBS7, EEF2KMT, RALY, TMEM72, THAP4, SNX19, ZNF737, ADAM20, HDAC7, KBTBD11, FBXW4, DPH6, NPIPB12, NRG1, BCL7A, LCAT, RASGEF1B, ATXN1, PPM1K, SYT7, EPCAM, BOLA2, IZUMO3, SMIM11, OR5P3, CHODL, AP3B2, ZCCHC14, AFDN, FHIP1A, FRG1, GREM1, HYLS1, OR2F1, POLD3, NUFIP1, CTC1, FAM20A, RERE, GNAO1, ZNF536, ROCK2, ARRDC4, SMIM2, EPM2A, MPPE1, SAMD5, GMDS, SCN4A, GAS1, GALC, SLC25A6, SMARCAD1, PRKCQ, RIC3, ZNF251, PELI2, SIX1, GOT1, RPLP1, ABHD2, HOXA7, HOXB7, CHST2, PRRX1, SOX21, HLF, CRISPLD2, HOXC6, TRAF3, ZNF648, TLE1, BRINP3, EN2, PDE7A, TOB2, MYADM, MGST3, TNFSF18, FGGY, SMIM14, HOXC12, ZNF667, POFUT3, CCDC181, SESTD1, CFAP69, ERAL1, SSTR5, ARL4D, MSRB3, ATF7IP2, SKIL, CHMP6, MMS22L, TMC5, GLIS2, CFLAR, C1orf174, SAMD11, NRXN1, PDE4D, NTSR1, COLEC12, TENM4, VASH1, FGFRL1, DISP1, CYP4A22, AASDH, ZNF385D, CCDC63, DLX3, ETNK1, MGAT5B, RTN3, RALBP1, UPK3B, C1QTNF9, CSF3, DKK2, AUTS2, CLDN11, SNTG1, RRM2, AKR1B1, LINGO1, OOSP2, PAG1, PRXL2A, SLC4A3
